Paper: PMC9925443
Gene lists read by software from the paper's tables and supplementary files (Rummagene). Names were converted to human gene symbols, whatever the organism studied; row order is not kept.

Column: 41467_2023_36370_MOESM3_ESM.xlsx-Supplementary_Data_4-Supplementary_Data_4_Peak_Calls_KMT2A_Targets_ChIP-Rx_SEM_Cells; 41467_2023_36370_MOESM5_ESM.xlsx-Source_Data_Figure_S10-Gene
Genes (166): PCDHGC5, CHD2, RNF220, ARID4B, REEP3, RMI1, GALNT2, YBX3, BMP2K, FUT4, PPM1L, RNF170, NIPBL, LMO2, HMX3, JMJD1C, RASSF3, CD96, XYLT1, NIN, BTG1, CPEB2, PPFIBP1, QKI, ARID1B, HIVEP2, ADAM10, HOXA9, PITPNC1, CTBP2, HOXA10, AAK1, CACNB4, SATB1, CHST11, SELENOT, ARHGAP25, BCL2, KCNQ5, TGFBR2, TBC1D14, CDK6, DYRK1A, CPNE8, KIF18A, CYTIP, WNK1, PTGER4, SYK, PDE3B, SPEN, FAM53B, RDX, SNX5, IKZF2, SPRY2, CLEC9A, FMNL2, ZC3H12C, DPYSL2, ISL2, STK39, UBASH3B, TASL, MED12L, KDM6A, HOOK3, STAG2, MIDEAS, CAMK2D, HNRNPK, ZEB2, GOLPH3, MZB1, PRSS12, DDX5, JADE1, H3C7, KCMF1, SLC38A1, PLXDC2, HNRNPF, H2BC9, HMGA2, FLT3, BRD2, GREM1, SPN, SMCHD1, TWIST1, PPP3R1, PROM1, WRNIP1, PTBP3, ITGB8, ZHX2, ZFP36L2, PLEKHO1, RHOH, ZMYND8, CDK14, RAP2B, MEF2C, DDHD1, ITGA4, DUSP6, HIPK3, EEA1, ZBTB10, TPD52, SIAH2, KLF3, CDKN2A, METTL15, SENP6, SSBP2, GGPS1, LAMP5, BMPR1A, TSC22D2, TNRC18, ARHGEF6, OTUD4, BCL7A, PDE4DIP, FAM78A, EBF1, HOXA7, PHIP, ESYT2, TRIB2, TAPT1, ELOVL6, PRKCE, SUPT3H, DGKD, ZCCHC2, SMAD1, SCAF4, ETV6, PSMA1, ATP8B4, COX20, CHD9, IGF1R, SETD5, BCAT1, KLRK1, PAN3, MEIS1, MACROH2A1, EP300, FRYL, POLR1F, GNAQ, ZCCHC7, TRHDE, PPP2R5C, AMD1, ZC3H4, PTPRR, MGME1, RUNX2, CEP95, PBX3, ERG

Column: 41467_2023_36370_MOESM5_ESM.xlsx-Source_Data_Figure_3F-Parameter_1
Genes (29): MAZ, PSMB3, CDK6, MEIS1, PROM1, IGFBP7, PSMA5, PSMB6, PSMB2, PSMB1, FLT3, MYC, PSMA4, BCL2, PSMA6, PSMB4, HOXA9, PSMA2, IKZF2, PSMB5, PSMB7, PSMA3, PSMA7, TP53, HOXA10, HOXA7, LMO2, CDKN2A, PSMA1
